Gene lists read by software from the paper's tables and supplementary files (Rummagene). Names were converted to human gene symbols, whatever the organism studied; row order is not kept.

Genes (48): ABCC4, ACTB, ADM, AMD1, APC, ASPA, C11orf58, CCN1, CCNA2, CDH1, CHGB, DNAJB9, EDN1, EXOC2, H1-3, HBEGF, HDAC1, HIF1A, ICAM1, IGF2R, IL1B, ITM2B, KLF10, LDHA, LGI1, MMP2, NDUFV3, NTS, POLR1B, PPFIA2, PROSER1, PSMC4, PTGS2, RNF10, SEC24D, SHCBP1, STAT6, TDG, TFRC, THBS1, TNFAIP3, TP53, TRA2B, TRAF4, TYMS, UBE2B, ZBTB44, ZSCAN32
Column: advancesADV2021004618-suppl2.xlsx-Table_S2-Supplemental_Table_2_Genes_in_Customer_Assay_Evaluation_kit
Caption: Click here for additional data file

Genes (107): AIRE, ATG12, ATG16L1, BATF3, BCL10, BTLA, C1QBP, C3, CCL22, CD163, CD19, CD2, CD28, CD3D, CD3E, CD40LG, CD46, CD48, CD5, CD58, CD6, CD7, CD80, CD86, CD8B, CD96, CIITA, CR2, CXCL13, CXCR3, DUSP4, EGR2, FAS, FOXP3, FYN, GPR183, HLA-DRB1, ICAM3, ICAM5, ICOS, ICOSLG, IFI35, IFNAR2, IFNGR1, IKBKB, IKBKE, IKBKG, IKZF2, IL11RA, IL12RB1, IL2, IL21, IL21R, IL2RB, IL2RG, IL6R, IL7R, ITGA4, ITGAL, ITGB2, JAK1, JAK2, JAK3, KLRB1, LCP2, LIF, MAF, MALT1, MAP4K4, MCL1, MS4A1, NFATC2, NFATC3, NFKB2, NFKBIA, NOD2, NOTCH1, PAX5, PDCD1, PLAU, POLR1B, POLR1G, PTPN6, RELA, RELB, S100A9, SH2D1A, SLAMF1, SLAMF6, SLC2A1, SOCS1, STAT2, STAT4, STAT5B, STING1, TBX21, TCF7, TGFBR1, TIGIT, TNFRSF4, TNFRSF9, TRAF1, TRAF3, TRAF5, VCAM1, ZAP70, ZEB1
Column: advancesADV2021004618-suppl2.xlsx-Table_S3-Supplemental_Table_3_Differentially_Expressed_Genes_from_Immunology_Panel
Caption: Click here for additional data file

Genes (82): ACVR1, AKT1, AKT3, ALPK1, ALPK2, AURKA, BMP2K, BRAF, BRSK1, CAMK2B, CAMK2G, CAMKV, CASK, CDC42BPA, CDK13, CDK14, CDK17, CDK19, CDK4, CDKL2, CLK1, CSNK1D, DAPK2, DCLK1, DDR2, DSTYK, DYRK3, EPHA1, EPHA3, EPHB6, FER, FGFR1, FYN, GRK5, HASPIN, HUNK, IKBKB, IKBKE, ILK, ITK, JAK1, JAK2, JAK3, LIMK1, MAP2K4, MAP3K8, MAP4K4, MAPK12, MAPK3, MARK1, MAST3, MST1R, MUSK, NEK6, NPR2, NRBP1, OBSCN, PBK, PDK3, PRKACB, PRKCH, PRKD1, PRKD2, PTK2B, ROCK2, ROR2, RPS6KA3, SCYL2, SCYL3, SGK1, STK17A, STK17B, STK24, STK32B, TAF1, TGFBR1, TLK1, TNIK, TRIO, TXK, YES1, ZAP70
Column: advancesADV2021004618-suppl2.xlsx-Table_S4-Supplemental_Table_4_Differentially_Expressed_Genes_from_Kinase_Panel
Caption: Click here for additional data file

Genes (25): CC2D1B, CDC14A, CDC25B, CDK4, CDKN2C, DLL4, DUSP4, E2F1, ENDOG, ERCC6, FAS, FGFR1, HDAC2, LAMB3, LAMC2, LAMC3, MAD2L2, MAPK12, MCM4, MCM7, MFNG, MYC, MYCN, POLR2H, TTC31
Column: advancesADV2021004618-suppl2.xlsx-Table_S5-Supplemental_Table_5_Differentially_Expressed_Genes_from_PanCancer_Pathway_Panel
Caption: Click here for additional data file

Genes (61): ACAT1, ATAD3A, ATRNL1, B4GALT2, BYSL, BZW2, C1QBP, CCR4, CD36, CD40LG, CD58, CD80, CD96, CTLA4, CYP2U1, E2F2, EGR2, EIF3B, EPB41L4B, ETFA, FAS, FKBP4, FOXRED2, GAR1, GRAMD1C, H3C11, ICA1, ICOS, IFRD2, IL21, LRRC2, LYAR, MEIS2, MRPL46, MRTO4, MYBBP1A, MYC, MYDGF, NOP14, NUDT4, PAICS, PDE4D, PDXP, PSAT1, PSPH, RAB27A, RABL2A, SARDH, SHMT2, SNUPN, SRM, SULF2, SUMO4, TAB2, TBC1D4, TERT, TFAP4, TIMM8B, TRAF1, TRIM65, XYLB
Column: advancesADV2021004618-suppl2.xlsx-Table_S6-Supplemental_Table_6_Differentially_Expressed_Genes_from_RNA-seq
Caption: Click here for additional data file

Genes (376): ABCF1, ACAT1, ACVR1, AGK, AIRE, AKT1, AKT3, ALAS1, ALPK1, ALPK2, AMMECR1L, ARFGEF3, ARG1, ASB13, ATAD3A, ATG12, ATG16L1, ATRNL1, AURKA, B3GAT1, B4GALT2, BATF3, BCL10, BCL2, BCL6, BMP2K, BRAF, BRSK1, BTK, BTLA, BYSL, BZW2, C1QBP, C3, CAMK2B, CAMK2G, CAMKV, CARD11, CASK, CC2D1B, CCDC50, CCL22, CCR3, CCR4, CD163, CD19, CD2, CD200, CD226, CD27, CD28, CD36, CD3D, CD3E, CD3G, CD4, CD40LG, CD46, CD48, CD5, CD58, CD6, CD7, CD79A, CD79B, CD80, CD81, CD86, CD8B, CD96, CDC14A, CDC25B, CDC42BPA, CDK13, CDK14, CDK17, CDK19, CDK4, CDKL2, CDKN2C, CHUK, CIITA, CLEC4A, CLK1, CNOT10, CNOT4, COG7, COL8A2, CR2, CREB3L2, CREBBP, CSNK1D, CTLA4, CXCL13, CXCL5, CXCR3, CXCR5, CYB5R2, CYP2U1, DAPK2, DCLK1, DDR2, DDX50, DHX16, DLL4, DNAJC14, DSTYK, DUSP4, DYRK3, E2F1, E2F2, EDC3, EEF1G, EGR2, EIF2B4, EIF3B, ENDOG, EP300, EPB41L4B, EPHA1, EPHA3, EPHB6, ERCC3, ERCC6, ETFA, EZH2, FAS, FASLG, FCER2, FCF1, FER, FGFR1, FKBP4, FOXM1, FOXO1, FOXO3, FOXP3, FOXRED2, FYN, G6PD, GAPDH, GAR1, GNA13, GNAI2, GPATCH3, GPR183, GRAMD1C, GRK5, GUSB, H3C11, HASPIN, HDAC2, HDAC3, HLA-DRB1, HPRT1, HUNK, ICA1, ICAM3, ICAM5, ICOS, ICOSLG, IFI35, IFNAR2, IFNGR1, IFRD2, IKBKB, IKBKE, IKBKG, IKZF2, IL10, IL11RA, IL12RB1, IL2, IL21, IL21R, IL27RA, IL2RA, IL2RB, IL2RG, IL32, IL6R, IL7R, ILK, IRF4, ISY1, ITGA2B, ITGA4, ITGAL, ITGB2, ITGB3, ITK, ITPKB, JAK1, JAK2, JAK3, KLRB1, KMT2D, LAMB3, LAMC2, LAMC3, LCP2, LIF, LIFR, LIMD1, LIMK1, LRRC2, LYAR, MAD2L2, MAF, MALT1, MAML3, MAP2K4, MAP3K8, MAP4K4, MAPK12, MAPK3, MARCO, MARK1, MAST3, MCL1, MCM4, MCM7, MEF2B, MEIS2, MFNG, MME, MRC1, MRPL46, MRPS5, MRTO4, MS4A1, MST1R, MTMR14, MTOR, MUSK, MYB, MYBBP1A, MYBL1, MYC, MYCN, MYD88, MYDGF, NEK6, NFATC2, NFATC3, NFKB1, NFKB2, NFKBIA, NOD2, NOL7, NOP14, NOTCH1, NPR2, NRBP1, NUBP1, NUDT4, OAZ1, OBSCN, PAICS, PAX5, PBK, PDCD1, PDE4D, PDK3, PDXP, PF4, PIK3CA, PIK3CB, PIK3CD, PIK3CG, PIM2, PLAU, POLR1B, POLR1G, POLR2A, POLR2H, PPBP, PPIA, PRDM1, PRKACB, PRKCB, PRKCH, PRKD1, PRKD2, PRPF38A, PSAT1, PSPH, PTK2B, PTPN6, R3HDM1, RAB27A, RAB29, RABL2A, RELA, RELB, ROCK2, ROR2, RPL19, RPS6KA3, RPS6KB1, S100A9, S1PR2, SAP130, SARDH, SCYL2, SCYL3, SDHA, SERPINA9, SF3A3, SGK1, SH2D1A, SHMT2, SLAMF1, SLAMF6, SLC2A1, SMAD2, SNUPN, SOCS1, SPI1, SRM, STAT2, STAT4, STAT5B, STING1, STK17A, STK17B, STK24, STK32B, SULF2, SUMO4, SYK, TAB2, TAF1, TBC1D4, TBP, TBX21, TCF7, TERT, TFAP4, TGFB1, TGFBR1, TIGIT, TIMM8B, TLK1, TLK2, TMUB2, TNFAIP3, TNFRSF13B, TNFRSF14, TNFRSF18, TNFRSF4, TNFRSF9, TNIK, TP53, TRAF1, TRAF3, TRAF5, TRIM39, TRIM56, TRIM65, TRIO, TTC31, TUBB, TXK, UBXN4, USP39, VCAM1, WDR55, XYLB, YES1, ZAP70, ZC3H14, ZEB1, ZKSCAN5, ZNF143, ZNF346
Column: advancesADV2021004618-suppl2.xlsx-Table_S7-Supplemental_Table_7_Design_and_annotation_of_custom_probe_set_for_nCounter_analysis
Caption: Click here for additional data file

Paper: PMC9006269
